Paper: PMC7070044
Gene lists read by software from the paper's tables and supplementary files (Rummagene). Names were converted to human gene symbols, whatever the organism studied; row order is not kept.

Column: 41598_2020_Article_61633.nxml--MicroRNA_has-mir-3923_Target_Gene_Prediction
Caption: GEO databases were compared, the probably relevant genes in GC were estimated. In Fig. **5**  MicroRNA has-mir-3923 potential target gene and co-expression analysis predictionZBTB20NFE2L2DSC2SMC1ACCSER1NCOA6RAP1GAP2NT5DC3APPL2KIAA1324LVNN1
Genes (11): CACNB2 CPED1 GTF2A1 HDX KPNA1 MFSD1 PARPBP RNF38 RPF2 SLC22A10 SPTLC1

Column: 41598_2020_Article_61633.nxml--Unnamed_1
Genes (11): AMIGO2 ARL5B DUSP16 GORAB GPC6 GPM6A LIFR NBEA OXR1 TET1 TRIP11

Column: 41598_2020_Article_61633.nxml--Unnamed_2
Genes (12): CCDC89 EIF5A2 ENAM KCNAB1 KLB KLHL42 LCOR OPRK1 RNF44 SLC6A11 VPS53 ZDHHC21

Column: 41598_2020_Article_61633.nxml--Unnamed_3
Genes (11): ASPH CEP350 DCLK1 EMB FBXO28 KCNC1 KIF3B KLHDC10 MYB SAMD13 SF3A3

Column: 41598_2020_Article_61633.nxml--Unnamed_4
Genes (11): ANXA7 ASXL2 HIF1AN KDM4E MAN2A2 MARK3 RGS5 RPS6KB1 USP25 ZBTB10 ZNF480

Column: 41598_2020_Article_61633.nxml--Unnamed_5
Genes (11): APPL2 CCSER1 DSC2 ELAPOR2 NCOA6 NFE2L2 NT5DC3 RAP1GAP2 SMC1A VNN1 ZBTB20
